Paper: PMC13736947
Gene lists read by software from the paper's tables and supplementary files (Rummagene). Names were converted to human gene symbols, whatever the organism studied; row order is not kept.

Column: 41467_2026_78162_MOESM4_ESM.xlsx-Sheet1-Supplementary_Data_2_List_of_MEX3A-binding_transcripts
Genes (1013): EIF4B, NFIC, SECISBP2, APLP2, RPL19, HNRNPU, RPS19BP1, LITAF, RAB31, FAM110A, PCBP1, COX5A, ANXA1, RPLP1, PICALM, RERE, TXNRD1, CEBPD, EIF2AK1, MAP4K4, MTCH1, METAP2, HERPUD2, RIC8A, KARS1, ITM2B, ARID1A, RPL3, ALMS1, CAPNS1, AMOTL1, GRWD1, MYO1F, PRPF19, UBB, STAT1, H4C5, SH3PXD2A, ARRDC4, LPP, CPEB4, SET, RNF26, MAX, WBP2, KRT5, VHL, RNF103, RPS2, RAP1B, HSPA1B, CSDE1, NIN, RPL7, H3-3B, ADD3, TALDO1, CAVIN2, EPB41, CAPN5, AHSA1, TAB2, H2AC19, APOL3, H3C14, NSD2, PPP1R12A, TTYH3, CORO1A, PAK4, POLR2A, H2AC6, RAB27A, GOLM1, GRB2, KLF13, RPSA2, PYGL, SENP5, NCOA7, RECQL5, ARF5, RPS8, CENPB, BLVRA, SRP14, RPL18A, MINK1, RPTOR, JUND, RPL22L1, DYRK1A, FBRS, YWHAE, NUP62, CALM3, NUP155, DDX24, FSCN1, ARF6, SIPA1L3, SPARC, PABPC1, GFM2, CNOT12, EIF4A1, ACTG1, RPA1, CSTF2T, GPATCH2, S100A11, BCL9L, PTTG1IP, CHMP1A, BLOC1S3, TCP1, KAT2B, CD2BP2, EIF3D, EIF5B, SSH1, PKM, ARF3, ARPC1B, ARAP1, RAB11FIP1, AJUBA, MT-ND2, TSC22D1, ATP5MJ, TXNL4A, PPIG, MED16, ARL8B, SLA, AKAP13, CFL1, NFE2, GNAI2, FPR1, RTL8A, RPL18, CKAP5, COX15, ARPC2, TSEN34, NUDT21, PRRC2B, EEF1B2, AIMP1, SON, KMT2C, ARGLU1, YWHAZ, GGA3, SMC5, SRRM2, H2AC8, COTL1, CAT, RHBDD2, PTPN18, SF3B4, JTB, GDI2, SUCLG1, MAPK14, NDUFS5, ATXN7L3B, RPS15A, KRT8, IDI1, TUBB4B, HBB, NET1, CLU, ERBIN, AP2B1, MYL6, MARVELD1, MARCKS, PPM1B, DDX21, SSH2, DYNC1LI2, NUP188, TRIOBP, NENF, COBL, LUZP1, DHRS1, MYL12A, SERPINB1, GPT2, SLC25A5, EID1, ARHGAP30, EGFR, TFG, MT-CO3, NCF4, RPS15, C11orf58, DDX42, GAPVD1, SGMS1, DHX34, CORO1C, DDA1, SEPHS2, H4C15, PRDM2, SNCA, BUD31, PSIP1, RPL31, TSC22D3, GRK2, CDK13, SLC25A24, RAB22A, EIF3CL, SAT1, PTPN14, CYFIP2, HSPA1A, THBS1, PRR12, EIF3C, CDKN2D, GAS7, ADD1, ELP5, H2BC8, VIM, IARS2, RASSF3, TACC3, ZKSCAN8, CENPE, ACTB, CHMP2A, CCND2, TM9SF4, SAMD9, CAPN2, CHD2, FGFR1OP2, MT-ND6, SNAPC4, NUDT4B, CCDC71, GIT1, ANP32E, UPF2, SERBP1, HMGN2, GMCL1, TTI1, PLK1, ETF1, PTP4A2, CD2AP, TRAK2, GHITM, ATRX, PNPLA2, FAU, JAK3, POLR2J, MAP3K12, PABPC1L, RPL38, CA1, TRIM44, UFM1, EEF1D, GPI, GNPNAT1, SRCAP, GNAS, MACROH2A1, SAP30L, LIMS1, DIDO1, CCDC92, TMSB10, SPTSSA, CSNK1A1, H2BC12, CBL, SRSF4, DHFR, HSPA4, PPIA, FLNA, BSG, HDAC2, DNAJA2, CREB3L2, PRP4K, SCRN1, H2BC4, ANXA3, PDLIM5, PPP3R1, NCOA4, ATP5F1E, RDX, SLC3A2, NOP53, PRRC2A, MAP4, CANX, POLD2, TP53, USP9X, SLC25A37, CHAMP1, PLEKHO1, GRHL2, TUBA1B, ZNG1E, CPSF6, DCUN1D4, HIPK2, EIF4G1, MAPKAP1, PHRF1, FAM120AOS, CAPG, ZFP36L1, LMNB2, FOXO3, HIPK3, WAC, FKBP8, LZTR1, ITPRIPL2, SPART, MAP2K2, NADSYN1, CAVIN1, H2BC5, UQCR11, H1-2, HMGB2, FKBP5, BIN3, SMARCA4, ARHGDIB, RPL37A, CAPZB, RBM23, MRPS26, STMN1, NHERF2, GSN, MARCHF7, PPDPF, G3BP2, C19orf53, H2BC14, H2BC11, CDC37, ITGB3, TBC1D10B, RNF10, CCNI, KRT18, RPS25, PLEKHM2, ARHGEF12, STK39, RNF169, GADD45B, SP110, CIC, TSPYL1, LRP10, LUC7L2, TMSB4X, UBA52, NRGN, RPL8, BASP1, RNH1, STAU1, CDC42SE1, MLH3, CBFB, CHMP3, MCM3, UBE2D2, ENTPD7, RALGAPA2, GYG1, MRFAP1, TTC1, CTDNEP1, C2CD5, KDM6B, TFRC, CHMP7, TNIP1, RPS24, EXOSC2, PCNX1, SPTB, ARF1, EIF5AL1, UBC, PUM3, HNRNPA1, TPM1, SUN1, CD44, HMGB1, SYNPO, HNRNPA1L3, MICAL2, RAB6A, KATNIP, MYADM, RPL17-C18orf32, HMGN4, ATP11A, SYF2, RELA, PPIB, HDGF, FBL, TMCC2, PPP6R1, FTH1, LDHA, RPL13A, WNK1, ARRB2, H2BC12L, SRSF2, CLEC2D, H1-4, MLLT10, ANKRD13A, SEPTIN2, DDB1, SCAP, DYSF, RMND5A, ARL6IP1, MED28, H2AC13, MAP7D3, SCD, SPTBN1, SUMO3, TTL, RTRAF, GFUS, SBF1, HCLS1, H3C7, TOP2A, ZNF445, SUDS3, MT-ND4L, PGRMC1, XRN2, SEC14L1, ANP32B, NCAPD2, PRPF40A, EP400, LRRFIP1, ARPP19, MSL1, NUTF2, DMWD, CDK12, METTL9, RLIM, CBX5, OPA1, PLAC8, EMB, RAC1, SH3KBP1, NDUFB8, CCT2, H1-0, RPS16, IER2, H4C11, YWHAH, UBE2N, PSMD7, ABHD2, RGP1, DPH5, GNB1, SURF2, SRSF8, EGLN1, SCAF11, MT-ND1, H4C3, EIF3F, RPL28, FOXK2, OAZ1, HDLBP, ELK3, INO80, PHLDB2, RAB21, NUF2, RPL5, HNRNPA2B1, BCL2A1, SETD2, RPL13, RNF167, XBP1, FLII, CCT6A, H2BC18, ENAH, EEF2, MYO9B, UBR4, NSD3, PKN1, NAV1, MT-ATP6, CLIC4, TAOK1, PURB, MRPS25, DLG1, RPL27A, TTC9C, DDT, UQCRQ, TAGLN2, EHBP1L1, TAF7, MEA1, SMAP2, CCT5, NUP214, RIT1, LRRFIP2, OST4, WDR1, LIMA1, TLN1, CHST11, MT-ND3, ARCN1, SMARCC1, NOLC1, PRKAR1A, EIF4A2, S100A6, H2AC18, TPT1, DNAJC7, ZCCHC2, KIF5B, SH3BGRL3, MACF1, RPL35, ALDOA, ESYT1, MPP1, RPS23, PSMC2, RNF213, PLPP2, MAPK1IP1L, HSP90AB1, NUCKS1, RPL29, MAP3K3, R3HDM2, MIMS2, PPP1R18, HSP90B1, MSN, GCN1, CIT, PPM1G, SMC1A, MYD88, PCBP2, RTF1, CCDC85B, RPS19, NKIRAS2, HEATR1, FAM193B, ATP5MG, DCLRE1C, UBE2L3, RTF2, NUMB, FAR1, CHERP, H2BC17, LCOR, SHB, MT-CYB, CCDC50, TPM4, PLEK, ATF7IP, SLC44A2, MT-CO2, DYNLL1, SLK, AP2M1, HNRNPUL1, EIF5A, PGD, RPL7L1, STK4, ANP32A, MKRN1, CTDSP2, DLGAP4, RBM25, LPGAT1, HIF1AN, COX6A1, GNAQ, NAMPT, EVI2B, TGFB1, NAP1L5, DDX46, PRELID1, BZW1, SYMPK, BCLAF1, RNF44, MORC3, TUT7, VPS18, EIF3A, COX7C, H2BC9, CALR, CENPW, EBNA1BP2, H3C15, GPCPD1, H4C12, DYNC2H1, RPL23, MARCKSL1, GOLGA4, CCT3, DDX17, RPL21, ITSN2, NACA, HLA-C, MAN1A2, GLUL, SRPRB, EIF4H, RPSA, FHDC1, MOB1A, HBG1, HSPA8, LUC7L3, ZNF830, YWHAB, TARS1, SLC6A4, LYRM7, S100A10, UBE2H, PPP1R15A, PACSIN3, GPX1, CHST15, LRRC58, MT-ATP8, TNNT1, CCN1, EIF3E, ITGB1, TUBB, SH3BGRL, EEF1A1, PLEC, RPL6, SMARCA2, UBE2G1, HNRNPA0, RAB35, FAM219A, SRSF1, RIOK3, MXI1, GALNT1, MT-CO1, XRCC1, UACA, N4BP2L2, MAP2K1, TPD52L2, MED25, DDX3X, CALM1, ZNF394, RHOA, EIF3H, FLOT2, GAPDH, PKP4, CAP1, ZNF106, VASP, NES, FTSJ1, FTL, HMGA1, JAK1, H2BC7, GABARAPL2, HLA-E, TUBA1C, LRRC7, TWSG1, ZBTB24, TGM2, MPRIP, FBXO7, TKT, RPS7, WDFY1, ZNF292, EIF3G, SERF2, TCF19, ANO6, ATAD2, FOXM1, PRDX2, S100A9, ASAP1, UPP1, CHD3, RPS20, RPL26, RSL1D1, FCER1G, H4C2, PTPN11, KPNB1, BIRC2, CDK9, H4C4, PFN1, OPTN, H2BC21, RPL37, SMYD5, PREX1, SRSF11, UTP14A, BCAT2, DYNC2I1, HSPB1, EIF5, FKBP1A, MT2A, SNRNP200, BCL2L1, RNF14, YBX3, TPI1, RPS29, SRGN, ENO1, TECPR1, ERCC6L, ACTR2, ABHD10, PDLIM7, UBA1, RRM2, SMYD4, PGK1, SSR3, TPM3, RAB8A, RPL7A, MKI67, TUBA1A, HSPA5, FBXO11, TDG, RPS21, STK17B, RPS12, IRAK1, BNIP3L, MAFF, EIF4EBP2, USF2, RPL30, RPS3, RCN1, GPX4, PHF23, KIF1C, HNRNPDL, TAX1BP1, PHB1, CYRIB, LSM6, RPL11, RHOG, HNRNPA3, GSPT1, RALBP1, YOD1, CYREN, DAZAP2, BLCAP, RACK1, POM121, SMARCA5, H2AX, PINK1, NUCLEOLIN, H2AC11, ANKRD11, RAC2, FYB1, AHNAK, CNBP, PDAP1, MTOR, LCP1, RAB1B, RNASEH2C, PTMA, ACLY, VDAC1, RPLP2, APEX1, DDIT4, YBX1, NMT1, DNAJC3, ILK, H4C14, KHDRBS1, HLA-B, ENDOD1, EPB41L2, YWHAG, INVS, CRLF3, SDHAF1, EIF3L, SEC62, RPL14, H3C2, VCL, P3H2, PIP4K2A, MYL12B, PTMS, PNN, PRICKLE3, GUCD1, NRDC, CTNNA1, RPLP0, CENPK, ITPK1, MFN2, RNF11, NACC1, AKAP8L, LDHB, NPRL3, H2AC17, UTP3, KIAA1671, POLE3, ILRUN, RBBP6, ADIPOR1, RPL4, CREBBP, ELK4, RPL27, H2AZ1, NFS1, KMT2D, MED22, CCDC25, GPATCH3, SMARCC2, RHOC, NCOR1, RPS6, MCU, PATL1, KMT2E, UBE2J1, ZYX, NOL11, RABGAP1L, RPL10A, VSIR, ANKRD12, LASP1, ACTN1, MT-ND5, SKIC3, VPS4A, CSNK1E, LIG1, DDX5, KLF2, TPGS2, GOLGA2, MT-ND4, ASCC2, LATS1, LAMB1, RPL32, CDC42SE2, CIZ1, NFYC, SLC25A6, SAE1, COX4I1, NF1, CDC20, EIF2S3, NDUFA2, NFKB2, EWSR1, H2AC14, H3C10, SNX3, MINDY2, B2M, MAN1A1, H2AC12, SLC7A5, KCTD20, DGUOK, RPL15, EFHD2, SOD2, SBNO2, NUP98, IL32, LSP1, NQO1, SEPTIN9, RABL6, METRN, KLHL9, TNS3, SMCHD1, CENPF, ADAR, MTMR12, H2BC10, RAB13, RPL36, FMC1, PRKAR1B, ZBTB7B, SERPINA1, HSP90AA1, RPS27A, FBRSL1, PABPN1, RPS4X, PROSER2, NOAZFP, NUCB1, EDF1, PTPN1, NAP1L1, UQCRHL, PGAM1, JUNB, MYH9, TOR1AIP2, CCDC28A, DUSP22, ARL6IP4, MDC1, GPRC5A, GNB2, MTPN, DCAF7, GLOD4, PPP2R5C

Column: 41467_2026_78162_MOESM5_ESM.xlsx-The_known_target_genes-gene_id; 41467_2026_78162_MOESM5_ESM.xlsx-The_known_target_genes-gene_name
Genes (6): E2F7, BTG2, CDKN2B, MAX, CDKN1A, DCUN1D3

Column: 41467_2026_78162_MOESM5_ESM.xlsx-merge_RIP-seq_RNA-seq_AQ_vs_NC-Symbol
Genes (995): BSG, NFYC, TPM3, FAU, TSC22D3, UPP1, SURF2, DNAJA2, EIF4B, FSCN1, SENP5, CHST11, DMWD, RPS15, SMC5, MYO9B, HIPK3, EIF4A2, RPS27A, CREB3L2, RPS15A, CKAP5, NMT1, SLC25A6, MAP7D3, TMSB10, KATNIP, MSL1, UBE2N, PPP6R1, LUZP1, HSPA1A, ARAP1, ITM2B, PLK1, H2AC14, COX5A, C19orf53, HSP90B1, PYGL, HSPA5, SAMD9, RNF213, PABPC1, METRN, NSD2, ACTG1, MAPKAP1, GALNT1, SKIC3, GYG1, H2BC4, NUMB, RPL3, ZKSCAN8, DHFR, MFN2, HNRNPU, HNRNPDL, FMC1, ILRUN, RNF167, BUD31, TUBB4B, MAN1A1, PABPN1, MRPS25, NUDT4B, CENPW, CCNI, PCBP1, SNAPC4, H2BC5, SCRN1, TTL, VDAC1, CEBPD, MXI1, NUTF2, RPS23, MT-ND6, CORO1A, PSMD7, RERE, INVS, CSDE1, MAN1A2, RPL7L1, PLEKHO1, EXOSC2, TNIP1, DUSP22, APLP2, RBM23, CAVIN1, HMGB1, MTCH1, RNF11, ASCC2, SNCA, N4BP2L2, KCTD20, FOXK2, ANO6, UQCRQ, SMARCA5, TXNRD1, ENO1, LIMA1, TPT1, RIT1, DYNC2H1, RPL14, GAPVD1, UQCR11, ATP5MJ, CAT, APEX1, CAPN5, RPL37, GADD45B, ENTPD7, H2BC18, MSN, USF2, ELK3, KHDRBS1, SLK, NUCLEOLIN, BCL9L, TECPR1, POLR2J, GNAI2, NDUFA2, ARPC1B, NUF2, ARF1, CIT, MAX, H2BC12L, HNRNPUL1, FLNA, SSH1, RAB11FIP1, RPS2, EIF5B, HLA-B, RHOA, ANKRD12, TOP2A, H4C4, RPS29, ELK4, FYB1, CRLF3, TAGLN2, LITAF, SAP30L, ZNF445, PRP4K, CHMP7, NOLC1, FKBP1A, MT-CO3, STK4, EID1, SRSF11, ARCN1, LRRC7, COX6A1, H3C7, TP53, MYADM, OAZ1, STK39, PKM, RPL38, FTH1, YWHAE, KRT18, RAB35, SERBP1, PLPP2, RMND5A, MT-CYB, RPS6, DDA1, FOXM1, TRIM44, GAS7, DYRK1A, SRCAP, TPGS2, EIF3E, CNOT12, ASAP1, PTP4A2, MACF1, OPTN, UBE2H, NUP62, PATL1, CSNK1A1, CDK13, YWHAB, TUBA1B, RBBP6, ESYT1, PUM3, AHNAK, G3BP2, H3C2, CTDNEP1, RPL29, CNBP, SYNPO, KARS1, RALBP1, NAMPT, FBRSL1, BNIP3L, MTPN, HMGN4, LPP, BIN3, TPM4, SAT1, FBXO11, PRDM2, MAPK1IP1L, GRHL2, ADAR, VIM, S100A10, KRT5, CBL, MAFF, S100A9, MARCKS, PTTG1IP, RGP1, CCDC25, PFN1, PGRMC1, NCOR1, TTC9C, IL32, PRICKLE3, H1-4, GPI, RLIM, H2BC17, COBL, FLII, EFHD2, ANXA1, EIF4H, POLD2, PRPF19, MT-ND3, RAP1B, EEF1A1, RPL4, GPCPD1, SRSF2, FBRS, RAB27A, AIMP1, RPL5, CALM1, RPLP1, LIMS1, AHSA1, DYNC1LI2, GNPNAT1, TALDO1, CBX5, PRDX2, PPP1R18, SGMS1, VCL, MCU, CD2BP2, DHX34, SYMPK, UBE2G1, EIF3G, HNRNPA1L3, RPL17-C18orf32, CHMP2A, PPP3R1, PPP2R5C, LSM6, NUCB1, DYNLL1, SERPINA1, H2AC13, DNAJC7, PCBP2, CCDC28A, DYNC2I1, PPP1R12A, CSNK1E, MINK1, UTP3, SDHAF1, RNF169, C2CD5, EVI2B, ATXN7L3B, RPL22L1, ADIPOR1, SLC25A5, MARCHF7, HERPUD2, CCT3, UBE2D2, TGM2, H3C14, R3HDM2, KLF2, SMYD4, IER2, PIP4K2A, MAPK14, CSTF2T, RASSF3, RELA, RTF2, CCDC71, ALDOA, RPL36, ACLY, H4C15, UBE2J1, ACTN1, ARRDC4, RPL18, ABHD10, FKBP8, LDHB, PINK1, TARS1, LZTR1, SBF1, CORO1C, GABARAPL2, STAT1, TCF19, ZCCHC2, GGA3, SMCHD1, CCT2, UBA1, PURB, PPIB, NFS1, TDG, ACTR2, COTL1, NUP98, H2BC8, P3H2, HSPA1B, EGLN1, NUP155, PABPC1L, CAP1, COX4I1, LIG1, NRDC, EPB41, MCM3, TTYH3, FAM219A, RPL18A, MT-ND1, DDX21, H2AZ1, DDX46, KRT8, MT-ND2, NDUFS5, RTF1, RPSA2, COX15, AP2M1, INO80, LRP10, STAU1, MT-ND4, IRAK1, RPL26, SLC25A37, SUMO3, GLOD4, RTL8A, KMT2C, TRAK2, NES, GLUL, HLA-C, TAF7, KAT2B, LAMB1, TWSG1, SEPHS2, TKT, CLEC2D, EPB41L2, CTNNA1, CENPF, H4C12, UQCRHL, CANX, TGFB1, XRN2, OST4, CDC42SE1, PTPN18, CCT6A, CDC20, ITGB3, TSC22D1, PPM1G, MDC1, SERPINB1, MEA1, CCDC50, ITPK1, PDLIM7, PKP4, GAPDH, CTDSP2, YWHAZ, H2BC12, CDK9, UACA, ATAD2, ILK, SRSF4, WBP2, SMARCA2, GHITM, NADSYN1, PHF23, MPRIP, CDKN2D, NHERF2, MT-ATP6, HNRNPA0, PRRC2B, SF3B4, EGFR, YOD1, GDI2, RNF44, UBR4, FAM193B, MT-ATP8, NENF, CAPNS1, RPL13, PTPN14, SCAF11, TCP1, BCL2L1, GFM2, MTMR12, ARHGDIB, MYL12B, NFKB2, EMB, ZNF292, SLC25A24, B2M, RABL6, ELP5, BLOC1S3, ITGB1, TACC3, RPL15, YWHAG, DIDO1, MT-CO1, FHDC1, RPTOR, TMSB4X, CYREN, GNAQ, RPS4X, KMT2E, PRPF40A, RPL10A, STK17B, ANKRD11, PGD, GPATCH3, NACA, RAB22A, TAOK1, EIF3CL, UPF2, H2BC21, UTP14A, POLR2A, RPS12, SRPRB, RDX, H4C14, MT-CO2, MLH3, CENPK, SPTSSA, SMYD5, EP400, RALGAPA2, ENDOD1, MAP3K3, VHL, RAB6A, RPL23, CLU, SEPTIN9, TPI1, LDHA, HEATR1, NIN, S100A11, ARHGEF12, SET, YBX3, WDR1, HDGF, COX7C, HSP90AB1, RBM25, RAB1B, SCD, GRB2, RPS16, KDM6B, TMCC2, SUCLG1, PTPN1, H2BC9, LMNB2, TFRC, KIAA1671, ERBIN, GPX1, SH3KBP1, MYD88, CAPZB, TAB2, HBG1, PLEC, SETD2, NKIRAS2, DAZAP2, GPRC5A, EIF3A, DHRS1, SEC62, LATS1, CLIC4, LCOR, C11orf58, MPP1, RPS24, MYH9, PCNX1, PTMA, EIF4EBP2, SP110, LUC7L3, ETF1, TBC1D10B, NF1, NCF4, KIF5B, FTL, ATRX, DDX42, RPL7A, UFM1, RPS19BP1, H3C10, HNRNPA3, WNK1, SRP14, MORC3, GUCD1, H2AC12, FAM110A, SMAP2, BASP1, IARS2, APOL3, SLC3A2, BIRC2, CDK12, RNASEH2C, RPLP2, HSPB1, FCER1G, AKAP13, MRFAP1, PKN1, IDI1, ARL6IP1, PSIP1, MED28, ZNF106, PPDPF, PICALM, ZNF830, DDX5, DDB1, RPLP0, NAP1L1, RAB8A, ARF6, GOLM1, CREBBP, RPL30, NAP1L5, RAB13, MINDY2, HNRNPA2B1, H3-3B, H3C15, MT-ND4L, PDLIM5, H4C3, RPL31, TTI1, MT2A, CHMP1A, EIF3L, SNRNP200, PPIA, TFG, AKAP8L, SHB, TTC1, EIF2AK1, RPL6, SAE1, ARL8B, NUP214, ANKRD13A, SLC7A5, SMARCC1, RRM2, EIF5AL1, RABGAP1L, H2AC8, ARGLU1, ARPP19, ATP5F1E, CHST15, SON, EDF1, HMGN2, EIF3F, HMGB2, GOLGA2, TSEN34, RPL19, CCDC92, SH3PXD2A, PRR12, DPH5, PLAC8, LPGAT1, ANP32E, PREX1, STMN1, GMCL1, ZNG1E, NOAZFP, H2BC11, LYRM7, GSPT1, PRKAR1B, TSPYL1, GFUS, MAP4K4, TLN1, ZYX, FBL, RPL28, CFL1, USP9X, SRSF1, EHBP1L1, EIF5A, TNS3, PGAM1, SBNO2, LCP1, BZW1, CDC42SE2, MED16, SEC14L1, TAX1BP1, BLVRA, MARVELD1, MIMS2, DGUOK, RPS20, ADD1, GCN1, RPL8, MOB1A, ADD3, PAK4, PRKAR1A, SEPTIN2, LRRFIP2, SCAP, RSL1D1, RHBDD2, RPA1, GOLGA4, GNB1, TM9SF4, CENPB, CCT5, GPATCH2, LSP1, CYRIB, HLA-E, MYL12A, HMGA1, MED25, NFIC, HDLBP, JTB, LRRFIP1, RPL27, SPART, JAK1, KPNB1, MRPS26, EIF3D, MKI67, EEF1D, SMARCA4, HSPA8, CHD2, PPIG, GPX4, TPD52L2, SNX3, CD44, MAP2K2, RPL27A, RACK1, H1-2, FAM120AOS, KLHL9, HIF1AN, RPS21, RTRAF, BLCAP, PACSIN3, OPA1, ANP32A, RPS19, UBA52, CIZ1, TUBA1A, FAR1, ARF5, HNRNPA1, DCUN1D4, XBP1, RPL37A, PPP1R15A, FKBP5, TXNL4A, CCN1, HDAC2, YBX1, JUND, EIF3H, ENAH, FTSJ1, S100A6, H2AC6, NPRL3, ARHGAP30, PLEKHM2, LUC7L2, CAPN2, CHERP, RPSA, DLGAP4, NUDT21, CALM3, RNH1, PNPLA2, EIF2S3, H2AC18, KMT2D, RPS8, UBC, LASP1, ANXA3, SMARCC2, HSPA4, METTL9, ARID1A, GRWD1, ANP32B, PTPN11, SECISBP2, CHAMP1, TUBA1C, POM121, SLC44A2, EIF4G1, JUNB, MAP4, MLLT10, TUT7, TRIOBP, H2AC17, H1-0, SPARC, CAPG, NRGN, PSMC2, MT-ND5, RPS3, THBS1, ABHD2, CBFB, PPM1B, DDX3X, CPEB4, PRRC2A, CD2AP, SERF2, SUDS3, PTMS, ARPC2, FGFR1OP2, HCLS1, RNF26, RAC1, NCOA4, GNB2, SRSF8, CCDC85B, POLE3, RECQL5, RHOC, RHOG, CIC, NUP188, RPL13A, SMC1A, JAK3, NACC1, KLF13, NET1, SSR3, SOD2, MAP2K1, NCAPD2, H2BC7, TNNT1, NUCKS1, VSIR, TUBB, DDX24, NQO1, MTOR, ITPRIPL2, H2AX, ZBTB7B, WAC, EIF4A1, RNF10, RAB31, ARF3, SH3BGRL3, ZBTB24, DCAF7, RPL35, NDUFB8, NOL11, CCND2, RAC2, PRELID1, ZNF394, CHD3, DDX17, VPS18, EWSR1, CALR, YWHAH, MKRN1, FLOT2, RIC8A, PDAP1, ATF7IP, GSN, ERCC6L, NOP53, H4C5, RCN1, ALMS1, RAB21, H2AC11, CENPE, RPS7, EEF1B2, FOXO3, DNAJC3, MED22, ARL6IP4, RPL7, SUN1, MACROH2A1, UBE2L3, LRRC58, ATP5MG, DCLRE1C, GRK2, H2AC19, BCAT2, GIT1, MAP3K12, MYL6, ZFP36L1, SPTBN1, RNF103, HIPK2, XRCC1, RNF14, TPM1, EIF3C, ATP11A, SH3BGRL, TOR1AIP2, SYF2, PHLDB2, EIF5, ITSN2, MICAL2, GPT2, AJUBA, METAP2, CPSF6, PNN, NSD3, BCLAF1, DDIT4, RIOK3, DLG1, VPS4A, VASP, SRRM2, PROSER2, RPL21, PGK1, EEF2, PHRF1, H4C11, CHMP3, SIPA1L3, FBXO7, WDFY1, NAV1, AMOTL1, CDC37, DDT, RPS25, GNAS, KIF1C, RPL11, NCOA7, AP2B1, MARCKSL1, RPL32, ACTB, PHB1, HSP90AA1, ARRB2, EBNA1BP2, SSH2

Column: 41467_2026_78162_MOESM6_ESM.xlsx-Phospho_STY_Sites-Gene_names
Genes (89): WRNIP1, BCL2A1, FXR2, STAP1, CAPNS1, DYRK3, LMNTD2, PCDHA3, CXCL10, TTF2, DUSP7, MGAT4A, GK2, ZNF785, LRRCC1, ATRIP, DNA2, CTNNA2, NEB, TGM4, TPT1, CNKSR2, MRPS22, ATG3, TRAK1, PCDHGA6, DPY19L4, ERCC6L2, SGMS1, AFAP1, PWWP2A, HNRNPU, PRDM15, ZNF705A, TBX6, MAPT, NUFIP2, OVGP1, AP3M1, ZC3HAV1, FXR1, PTPN23, ACHE, DNAH7, DTNB, ATP2C1, AFG2A, TMPRSS11F, MEDAG, VARS2, FAM20C, AUTS2, PRKG2, NCAM2, AADACL4, OVCH1, INTS7, AKR1C2, RMI1, DYNLRB1, CAMKV, NKAPL, CHD2, ZHX1, AK4, GNRHR, PAH, LMOD3, G3BP2, DDX21, AKAP12, ZNF254, RO60, CETN1, TRIML1, FAHD1, NUCLEOLIN, RBM14, HSPH1, RADIL, CCDC14, BLM, FBXO48, DENND2B, MINDY3, SULT1C3, SMARCC2, TTN, NISCH
